Source: Rummagene, which extracts columns of genes from supplementary tables. Genes are given as human symbols even where the study used another organism, and not in the table's order.

Genes (20): ARPC1A BAIAP2L1 BCL2L11 BMF CRIPTO3 CYP2C9 FAM9B GCKR HHEX JMJD1C LHCGR NR2F2 PRMT6 SHBG SLCO1B1 SULT2A1 TRIM4 UGT2B15 ZKSCAN5 ZNF652
Column: Table_1.xlsx-S1_candidate_SNPs-Gene_region
Caption: gene approach. The genetic associations between the candidate SNPs and the ratios (Supplementary Table **S3**)  Results for the 42 candidate SNPs tested for association with five facial ratios in the 3DFN cohort  Click here for additional data file

Paper: PMC6206510
